Paper: PMC11570694
Gene lists read by software from the paper's tables and supplementary files (Rummagene). Names were converted to human gene symbols, whatever the organism studied; row order is not kept.

Column: 41467_2024_54036_MOESM1_ESM.pdf-0-Target_gene
Genes (7): PGK1 RPL19 TUBB TUBA4A RPLP1 EEF1A1 GAPDH

Column: 41467_2024_54036_MOESM4_ESM.xlsx-Fig_1G_TurboID-TTC5_COL_vs_CTRL-Unnamed_3
Genes (1682): RNF214 ZDBF2 GPATCH8 DDX42 RBM26 KANK1 PPAT CAST SNRPD3 DCD RPLP1 ASXL3 ASPSCR1 MYO9B PAPSS1 PRCC BIRC6 MYBL2 KATNA1 ARFGAP1 SLAIN2 SF3A1 REPS1 PLEKHG1 NUP62 UTP14A LRBA CUEDC2 FAM135A SETD1A NEDD1 LENG1 RTN4 MASTL POLR3F TXNL1 PSMC3 PRPF18 SRA1 CCT6A HNRNPA2B1 SERBP1 GARRE1 SNX2 BCL9 ATXN2L ABCF1 ZBTB21 ILKAP BRCC3 C1orf198 ANKFY1 COG3 DIS3 FOXK1 AP3S2 WBP11 DDHD1 TNRC6C ZNF316 KNTC1 TANC1 RAB28 PEG10 RALGAPA1 NUCLEOLIN PAPOLG TRIR CDC42EP4 PCLAF GPALPP1 FAM50A FHOD1 PICALM RTRAF SPAG1 HSPH1 EHMT1 PFDN2 RBM22 ENSA LUC7L KIAA1671 SUPT6H PRPF31 PHF23 CLIP1 NEK4 SAFB2 GLUL MAMLD1 UBE2M RAPGEF1 WDR5 SARNP KIAA1191 RIOK1 UNK RNF20 RAI14 CMTR1 MBD3 TARS1 STEEP1 EEF2 TAB3 PPP1R13B SAMHD1 STK33 MADD HSP90AB1 RFX7 NFATC2IP YJU2 MAP7D2 RHEB CCDC18 BUB1B CDC16 TDRP RAD18 ELP4 SSB MAGED2 PTPN12 NR3C1 RBM20 IARS2 PARG STIP1 DOCK7 SIK2 SF3B2 SF3A2 PRUNE2 CHD4 ARHGEF18 MAP1A TMEM263 WIPI2 TPP2 MAP7D1 ARFGAP3 CKAP2 ABI1 SRGAP2 LRRFIP1 AMPD2 TJP2 TUBB8 ATP6V1B2 ZNF609 ILRUN DYNC1LI2 GGA3 CFAP298 PABIR1 WDR70 ZNF638 SEC24A KBTBD6 ZFYVE9 EIF3J SEC23IP PPP6R1 CSDE1 PPP6C WIPF2 PTPN14 ARPC2 ADD1 PHGDH SPG11 PPME1 ZSCAN18 PRRC2B SRP72 PNN DCAF5 SMC4 CC2D1B CFAP97 USP7 WNK2 PALLD NUMA1 PLIN3 ARPIN YLPM1 COPRS MOCS2 RPS6KA5 ERCC5 SSH2 TSC2 RBM25 PPIL2 RNASEH2A TUBB6 RC3H2 STAT3 ARID1A JUP THADA TIPIN N4BP1 TUBB PAK2 DNM1L PRRC2A JUN CHORDC1 CUL4B DBNL DDX46 TFG AVEN WDR62 IRS4 ANLN RNF25 GGA2 CDCA2 DDX59 HGS DAP TCP1 TASOR2 EIF4B MPDZ CSTF2T NUFIP2 PDXDC1 ZC3HAV1 DICER1 SH3RF1 LBR WIPI1 ELP1 UBE2Q1 STRIP1 CKB MSTO1 R3HCC1L KDM3B MAGI1 HEXIM1 MVB12A STUB1 POLE CENPF PIBF1 FAM107B ARID3B NCOA6 PARP1 WIZ MNAT1 TROAP ERRFI1 RICTOR ACIN1 GLCCI1 USP15 UPF1 CCDC138 RELCH TAF4 NPM1 SCAF8 PKN1 GRIPAP1 PYGL POLR2I IRAK1 CARS1 DENND4A AKAP11 FUBP1 OGA VPS50 USP19 GMEB2 TSTD2 DEPDC7 ZBTB33 RALGAPB HNRNPUL1 KPRP COBLL1 PPP6R2 FRA10AC1 TTC1 COMMD10 MAP3K7 KANK2 NEK1 DCP1A MTMR6 DNAJC9 EXOC7 PHAX SEC16A PRUNE1 ARHGAP31 AFDN KIF1A RNMT CCNK RAD54L2 INPP5B TRIM28 TSC1 TGS1 NMT2 KMT2E DACH1 PFDN4 PSMG1 SNX3 RASAL2 ZMYM4 U2AF2 MPRIP CAPZB COIL RAB3GAP2 MIS18A DHX16 NIBAN2 PLK1 TBC1D9B WDR81 IFIT5 RTF2 SBNO1 SORBS1 PACSIN2 GTF3C1 XRN1 CCDC6 ZFYVE1 NCK1 NCAPG KDM3A LUC7L2 GTF2E2 PATJ OXR1 HP1BP3 SH3D19 PTMA BRAP ZNF687 HOOK1 DUS1L BCAR1 NHERF1 NCOR1 CRACD SH2D4A PREP STIL CNOT1 RBM17 SPATA2 ZFAND6 GPBP1L1 REL C1orf35 RPRD2 TCF3 RBBP7 SFSWAP MYL6 GSPT1 LIMCH1 TRIP12 GLI3 CPSF2 EIF4G1 PMF1 NONO SMC1A EPB41L2 CORO7 IRF2BP1 MARCKS HNRNPU TANGO6 TRAPPC9 KIF13B IRGQ DSP STMN1 CACYBP ANKS1A TBC1D5 DOCK4 FNBP1L HAUS1 CWF19L2 TSC22D4 PI4KB LTV1 SCYL2 TAF9B LTF KHDC4 E2F8 CWC27 EFHD1 STK10 PTPN23 TXNRD1 TUT7 PPIP5K2 SMARCD3 RAF1 PHACTR2 SYAP1 QRICH1 FLNB CREBBP TXLNA SGO2 SUPT5H MIDEAS SHROOM3 PPP1R13L TUT4 GCN1 ZMYM1 MAP7 ASCC3 FERMT2 SCYL1 CEP97 CCP110 NUDT12 TOMM34 CEP350 SLC4A1AP FBRS PPID GTF2F2 AIP WDR44 TGM3 EIF4G2 URI1 RPL5 ADD3 ARL15 SRSF11 CCT4 TECPR2 EGLN1 SKA3 CSTA FBXO5 CASP14 PRPF4 KIF13A HDGF YAP1 KNL1 SH3BP4 LARP1 SLK DST IKBKG NIPBL HNRNPK CENPH ARID3A PDLIM5 AFF1 TCF20 RACK1 IRAK4 SCNM1 TES ZNF318 BEGAIN CLASP1 MED1 MYO6 FHL1 NSF GSE1 PPFIBP1 TBCB KIF5B UNC45A GPRASP2 CASZ1 ATXN10 HBS1L ANKRD10 METTL13 TRPS1 EEF2K TMSB10 TELO2 PAWR FAM117B CASP3 CCT2 BRCA2 ERC1 GTF2B DIAPH3 RIF1 CEP41 EMSY THUMPD3 CFL1 EPN1 DRG2 GPRIN1 RINT1 CTU2 GON4L PRIM2 KRT18 MYSM1 LUZP1 MTF1 CLSPN RNPS1 TAB2 ACLY PFDN6 PPP4R4 KIF1C ABCF3 ZNF217 CDK12 PFDN5 MAML1 RPS6KA1 PSME3 ARHGAP29 DCTN4 IPO9 SRP68 PRDX2 PPM1G PCNT PSMD3 BCORL1 INPP5F SH3GLB2 HMCES ZNHIT6 MB21D2 CCDC88C PCBP3 ASRGL1 NRDE2 SSNA1 MTR ZNF598 LSM14B HAUS3 MSX2 BTF3 MRPS31 DENND4C PEAK1 BTBD8 SEC24B LRRC40 NECAP2 ADNP ARHGDIA TTC4 PGD CFAP36 CDV3 TANK MTCL2 DOP1A ZNF8 AP3S1 MINK1 CTTN TGFB1I1 MACF1 EDRF1 ZNRF2 FHIP2A LIG4 PCNP CEP170 BOD1L1 VPS37A ARG1 ANKRD17 HSPA9 AP4E1 AFF4 KATNB1 ZNF579 GATAD2B FHIP1A RANBP3 AUTS2 EIF5B CRTC2 SPAG7 SQSTM1 TLN1 CEP44 SYNJ2 ZHX2 DNAJC12 ARHGAP21 ARFIP1 HAUS6 BCOR FAM114A2 CHD6 USP16 SMAP2 PPP2R3A LLGL1 PQBP1 IFT140 BAG3 TDRD7 SETD2 TAF9 PFDN1 SRP9 PRPF8 IST1 DYNC1LI1 TTC5 IK MCM3AP DDX5 RALBP1 CIAPIN1 SPDL1 GART TCP11L2 ZNF281 MTSS2 MICAL3 SNX1 BDP1 MED23 UBAP2L UTRN MARF1 RPS2 CBL CHAF1A ABLIM1 SMCHD1 EML4 MELK ATXN2 EIF2B1 CYLD MLXIP PKN3 TRIP4 SON ARHGAP12 SRCAP MAP1S TXLNG U2AF1 PDE4DIP TACC2 LIMD1 ORC3 ANKRD28 APC EDC4 DNMBP NUDC ERCC6L NFRKB RPS6KB1 YTHDF3 YTHDF2 TMF1 AKAP9 NEK3 PUS7L STRN4 TTK LPP CHUK RAVER2 CEP295 CD2AP NCOA7 XPO7 NCOA2 CNDP2 PROSER3 PHKA2 SWAP70 FOXO1 PATL1 CPSF3 PLEKHA1 CHD8 TCERG1 ZC3H4 GAK PROSER2 DDX1 ZMYM3 TTLL4 SUMO2 RCC2 TRIO ZNF136 COPZ1 ADSL EHD1 CALML5 DPYSL2 RAI1 MAP3K20 NUMB FOXO3 ATF7IP SHTN1 CHAMP1 IFI16 TWF1 GAPDH SPAG9 SNAP29 EIF4G3 SNRPE GOLGA4 APBB1 KMT2C HSP90AA1 CEP85 ZGRF1 HAUS5 TRIP13 RIPK2 TUBB4B MYO1E RAD51C PRMT2IP USP47 LASP1 CEP170B KHSRP BLMH RABEP1 ABL2 PUM1 PLAA C1orf52 CDC27 CALD1 CHMP2B SNX5 MAP4K5 WWTR1 WAC RPS6KA3 DNAJB1 MCRIP2 NUDT9 BICD1 GTF3C4 SNAP23 NRBF2 PSMA4 OSBPL6 SP1 AASDHPPT API5 AAGAB SH3PXD2B RANBP1 ATG2A RAB11FIP2 VBP1 USO1 AARS1 LTN1 HNRNPM DCTN1 TXN HUWE1 IDI1 ZFP91 TOGARAM1 SCML2 LATS1 SF1 TNPO2 USP8 FAM120B USP24 CCNB1 ZC3H11A CEP68 SH3GL2 UBN2 CTR9 ARGLU1 LARP6 PHACTR4 CDK17 DOT1L NELFA PTGES3 SOWAHC PHF10 DCTN2 RDX EDC3 HNRNPF TNIK AHSA1 KMT2D ANKLE2 TOPBP1 ZMYM2 TARDBP CTPS1 RAB3GAP1 LIAT1 PKN2 ASXL1 ARAF CHMP1A FGD1 MAP4 TCOF1 CDKN2AIP PRDX6 VGLL4 EXOC3 FLNA SIMC1 AKAP8 SMARCA5 PABPC4 RIPK1 DNAJC7 HLCS BRCA1 PRDX4 SLU7 MMS22L CIP2A CCDC22 PRPF3 RBM27 ARHGEF10 ABCF2 GIGYF2 CFDP1 CYB5R4 EIF2A VIM LDHA CKAP5 MMS19 AGTPBP1 CRTC3 PROSER1 MKI67 EFHD2 CADPS2 GSPT2 RNF169 NDRG3 CNOT12 NUCKS1 IFT27 TTC9C U2SURP PINX1 DTNBP1 RABGAP1L ZFPM1 SRRM2 NAV1 YTHDC2 HTT EIF3G MNX1 BICD2 NAB1 SF3B1 EPB41 WDFY1 RANGAP1 CDC25C ZMAT2 DSG1 PKM PDAP1 SMC2 SF3A3 POP4 MAGED1 SALL2 NEK9 ARHGAP35 ATRX MAVS IGBP1 TSNAX NAE1 OIP5 LPIN3 SLC7A6OS MAP1B SASH1 GAB1 STAU2 STMN2 ARHGEF5 DTL PLEKHA5 DHFR PACS1 BTF3L4 PPFIA1 SEC31A NUP133 DLGAP5 PRDX1 MSRB3 DGKH CNN2 MAST4 ARNT MED15 NAA50 RAD51AP1 GRIP1 TMPO AGFG1 EXOC4 RRBP1 PALD1 SACK1B HDAC5 CDK13 UBR4 NR3C2 STAMBPL1 BRIP1 MRE11 NUP153 PFKM EIF3D CHML PCF11 DOCK1 ARL6IP4 NUP205 GPKOW MYOM2 CC2D1A TNRC6B FNIP1 RRM2 ANXA1 ZNF703 SPAG5 NUP88 CCDC43 FANCI PSMC4 CHMP4B PRR4 TAF7 TJAP1 SPEN TBC1D10B MSH3 AUNIP PYCR3 SNX6 NCOA1 ATG2B GPATCH1 BAIAP2L1 TXNDC9 SETX NUP98 RNF113A TFIP11 ANKRD26 AK2 LZIC PEA15 POGK YEATS2 EFTUD2 HTATSF1 DENND6B G6PD LACRT LRRC42 TTC12 ZZEF1 NMT1 CCT7 MTRR SECISBP2 RPS6KC1 DCLRE1A C9orf78 AHR RBM12 ABCE1 CAMSAP2 PPIG GTF2I TJP1 ZEB2 PARK7 EXOC8 STK26 GLMN ARHGEF16 AFG2A ZFR LCP1 HSPA4L NEDD8 PHF8 XRCC6 STK4 TACC1 FCHSD2 EIF4ENIF1 RBM39 PHF21A ZC3H15 STXBP4 DNMT1 MED29 TUBB2A MICALL1 PLCH1 CDCA3 PMS1 CCDC186 SP2 RTCB NUMBL TBC1D22B UBR5 WAPL EIF3H RAD54B MAP4K3 EPRS1 TP53BP2 ZC3H7A HARS1 KIAA1143 CTNNA1 GAPVD1 FGD6 LZTFL1 SDE2 CEP43 ZNF507 ZWINT AKAP13 BPTF KIAA0586 WASL RPAP2 PEX5 FKBP3 MAPKAPK5 PSMD6 DIDO1 CDC37 PPP1R10 NSFL1C SLAIN1 CEP152 TRIM24 NSRP1 WNK1 GCC2 LIN9 WASHC2C CHMP5 KIF22 UNG SYNJ1 GTF2A1 WBP4 FXR1 TUBGCP3 TRIP6 TAB1 OLA1 RIOK3 TADA3 BTAF1 RPLP2 NAA10 RP9 FIGNL1 CCT3 POLR2A CSNK1E KEAP1 ANKHD1 NAA15 ARHGAP1 N4BP2 BPNT1 PSMC2 CUX1 CORO1C SF3B3 HAT1 POLA2 UBAP2 GSTCD CCDC88A RAPH1 PSD3 FAM111B EPS15 ARHGEF12 SBSN TKT QSER1 CDC123 RAPGEF6 MPHOSPH9 KIAA0930 GTF2E1 DPH7 SAV1 SNCA KDM4C S100A11 NUDT5 HAUS4 PXN PHAF1 EEF1G NAP1L1 CHAF1B JUND DBT LYPLA2 GMPS PBK POLD3 KLC1 THOC2 OGT FASN JPT1 BRD8 ELOA PCBP1 WASF2 IRF2BP2 WRNIP1 SNRNP27 SIPA1 ZNF629 SNX29 TUBB4A HECTD1 SAP30BP PDLIM3 CAMKK1 LRSAM1 SCRIB EZR HIVEP1 NCOA3 TOM1L1 CCNDBP1 TBC1D2B MAST2 NFKBIE HPS5 NCOR2 CPSF6 ZNF106 PPP1R35 TIPRL ARCN1 AKAP10 ZFHX4 NUP50 WNK3 BLTP3B INPPL1 VARS1 FABP5 LAS1L RBBP4 NBEA CCDC174 MCRIP1 ARHGAP17 ZC3H14 HAUS8 PHF3 MRTFB NCKAP5L SMAP1 ACTR2 OTUD4 GEN1 BCAS3 LARP1B CNOT8 WDR18 IPMK BACH2 ETF1 MTMR4 EPB41L5 ZNF207 GPATCH11 HDLBP USP1 PSMC5 ATP5F1B MCMBP R3HDM1 RTF1 TFDP1 EEF1B2 NACA HECTD4 GIT1 MYH9 OTUD5 MAPT SCAPER DENND6A DIAPH1 ERICH1 TSHZ3 AFTPH ZRANB2 CDC7 PYM1 SIRT2 SNRPD2 SPC25 DDX11 TAGLN2 TCP11L1 PTPN13 DCP1B NUP107 BLTP3A SASS6 KIF21A ZNF536 MSH6 SGSM3 EIF4H HDGFL2 MAPRE2 SUB1 ITPKC PCM1 PIKFYVE GTF3C5 ERC2 PRRC2C HPS1 RBBP6 DHX38 XRN2 TUBB2B HSPA4 CNN3 CCDC102A DNAJA2 CCNT1 UBLCP1 BUB1 HOXB9 DNAJA1 CEP192 AHNAK MTMR3 MCM4 GNE RAVER1 NCOA4 DFFA ESS2 EHBP1 NUDCD2 PEX1 ELF2 GTPBP1 CDC73 KBTBD7 LSM12 TUBA1C BRF1 ALDH1A2 KRT1 GIT2 CLASP2 AAK1 UAP1 NASP CAMSAP1 CARMIL1 VPS13C SOX9 CAD ITCH SRP54 TPD52 MPP1 IPO8 BABAM1 TMOD3 EP300 SNW1 UBA2 TBCE STMN3 G3BP1 POLA1 PAICS KIFBP NFAT5 CTTNBP2NL RPA1 DPYSL3 PLEKHG2 NUP214 SYNRG TTF2 XAB2 AP3B1 RPAP3 PDCD5 TRIM25 EIF3K AKAP3 PSMD1 HMMR TDP2 CWF19L1 STRAP MTUS1 TRIM33 SOS1 ZNF830 MRTFA WDR45 PITX1 RABL6 RARS1 ALMS1 UIMC1 XIAP FKBP15 ZBTB10 EIF5 HERC1 TCEAL4 XRCC5 ATG4C COG1 IRS2 MYH14 ERBIN ECHDC1 SENP6 EPS15L1 GTF3A CCDC124 CHMP7 PIK3C2A TUBB3 HNRNPA1 CCT8 JMJD1C SYMPK NCAPH RAB11FIP1 TNPO1 CAPRIN1 ABR KATNAL1 TCF12 PRR14L STAM PPP6R3 MEPCE CSK FBXO9 PIH1D1 NF2 NUP93 ROCK2 C12orf57 CAMK4 HEBP1 ZNF503 NOSIP RANBP2 LIN54 TNRC6A HSPA8 CAMSAP3 UBA1 RFC4 MON2 KAZN EDF1 FAM193A PDCD6IP SACK1H ALDOA ALDH7A1 NOLC1 RGPD3 DVL3 RPAP1 PAK4 PSME1 PDZRN3 DNAJC8 PTMS WARS1 BBX TTC28 ANAPC1 TRIM9 RAPGEF2 STAMBP SRFBP1 NF1 PAPOLA QKI PRRC1 LSM14A CCT5 POLD1 NELFE EYA3 TSC22D1 RBM14 JMY GPHN UBAP1 MAP7D3 TWF2 SNX9 SART3 KIF23 WDHD1 DHX15 TP53BP1 DOP1B MYO9A STRN OCRL MTHFD1 PAF1 ASAP1 SPTAN1 SETDB1 BACH1 ECPAS PRKDC ADSS2 SNX4 PPIA ISYNA1 CRYBG3 PALM2AKAP2 ANKRD52 HELLS SESTD1 ACTMAP STAU1 SLFN11 ENAH BRD4 CCAR2 ZNF148 PARD3 MGA CIC DDX6 FKBP4 AKAP12 GPATCH4 AHCY RECQL ALDH9A1 TBC1D15 RUVBL1 CLUH CACUL1 SH3GL1 PTPN11 USP48 ICE2 ORC2 HCFC1 USP10 TLN2 EIF3B CAP1 TNK1 ZNF608 SART1 PPIL4 GOLGA3 GULP1 SHC1 ASNS MDC1 CEP55 KNSTRN RNASEH2B PCBP2 PPP4R3A RB1 PPP1R12A PRR12 UBA6 SMG9 GEMIN5 STON1 CDK5RAP2 KIF11 PA2G4 PAXIP1 DONSON PUS7 ECD CPAP TBCA TCEA1 NAP1L4 HSPA5 NOPCHAP1 PML FRMPD4 SAFB RAN EYA4 SMCR8 DVL2 NACC1 NUP58 PARP4 PAGR1 DRG1 SNRNP200 DYNC1H1 DAB2 CASKIN2 GTSE1 ENO1 TPD52L2 ECT2 DHX36 NUP54 EPB41L3 LGR6 STAT1 PIK3C3 ARAP1 RUVBL2 GCFC2 INTS13 EIF2S2 USP5 CCDC50 INF2 POLR3D PSMD11 ZFYVE16 GGA1 PIP4K2C MAPRE1 DNAJC6 LMCD1 KIF7 RUFY1 AHCYL1 CSTF2 GLO1 DNAJC21 NSUN2 AZGP1 SETD1B SNF8 GTF2F1 EXOSC10 UBE2O PSME3IP1 IPO7 MTMR1 RBL1 AP3D1 SYTL4 KMT2A RAB11FIP5 SKP2 TUBGCP2 ESPL1 CBLB VCP FAM13A SUGP2 AMOT SUGT1 VCPIP1 SKIC2 STK38 PPP3CA LARS1 CAPN7 KIF16B SPART PIK3R4 TLE3 TLK2 NDRG1 BCR ARFGAP2 GDI2 TACC3 NARS1 HSPB1 RABGAP1 KIF20B RASA1 TPX2 MIER3 CCNA2 DIAPH2 GRK2 AP2B1 INTS12 CLINT1 BCAR3 GBF1 ZYX PPP1R15B PHLDB1 PIAS1 USP32 SMG7 DMXL2 FBXO30 LYZ PDLIM1 SH3KBP1

Column: 41467_2024_54036_MOESM5_ESM.xlsx-Fig_S1L_GFP-TTC5_COL_vs_CTRL-Unnamed_3
Genes (477): SOD1 CEP170 PHGDH UBL4A TOMM34 RPS29 XRCC5 SFPQ TUBB RPS19 ANAPC1 IGF2BP1 EIF4A1 RPL23 IMPDH2 RUVBL2 RPL37A RPL35A SRP72 TRIM25 SERBP1 BAG2 CNOT3 TRIM32 TELO2 EIF2S1 EIF3B PI4KA BOLA2 EIF3L DARS1 HSP90AB1 PRKRA CAMK2D LDHB HSPA5 XRCC6 SYNCRIP PRPF8 RPS15A EEF1G BAG5 CFL1 HECTD1 AIMP2 HNRNPM ACSL1 ATP6V1A IAH1 DNAJC21 MYCBP TXNDC9 RPS18 GMDS EDF1 FASN ATXN10 LTV1 G3BP1 G3BP2 HNRNPR DNAJA2 LANCL2 CACYBP CSTB ALKBH4 RPL21 TSEN34 YTHDC2 MTHFD1 EML4 AMBRA1 EIF3F CDC37 RPS16 RPS23 SRPK2 HNRNPU NPM1 SRP54 PRKDC YWHAQ RPS21 RRM1 RPL22 DUT RPL26 EIF4G2 PURA RPL28 WDR11 LARP4B SND1 TUBB6 ANAPC5 GCN1 ELOB PTBP1 USP10 YTHDF1 HSPH1 EIF4G3 RPLP1 DNAAF5 NUFIP2 NEMF TCP11L1 NONO KPNA2 TTC1 ELP1 IRS4 AFG2B SRP68 RPS25 RCC2 RTRAF CCAR2 CNOT1 SGTA HPS6 PUM1 SUGT1 PDCD6 PFDN5 DNAJC3 GNAS HNRNPA3 LARS1 RPS9 RPL15 GET4 PCBP2 YWHAB TTC9C RPS24 POLR2B EIF3H RPL13 PFDN2 RPL27 HNRNPK SNRNP70 RBBP4 DDB1 EIF2AK2 TUBB2B CLASP1 PRRC2A PPIA PEG10 EIF2S2 HNRNPAB RPL32 COASY DNAJB1 PDRG1 ABCF2 RPL27A RPL30 TRIM28 RIOK2 PURB SCAPER RPS6 TMPO RPL34 RUVBL1 PSMD2 EIF2B2 FAM120A RPL8 FXR1 AIP PEX5 ELP3 TUBA1C PFDN1 CTPS1 STUB1 DHX30 KHSRP EIF3A ABCE1 DPCD UPF1 IPO7 PNO1 ARHGEF2 RPS4X RABGGTB SMC1A HSPA8 GIGYF2 CCT4 TCAF1 MAZ PARP1 CUL2 RFC5 DNAJB6 PSMC1 RPL7 ASCC3 RPL23A RFC3 CKAP2 RPL4 CNOT10 SEC16A RPL36 CDKN2AIP YBX3 RPS5 ZNHIT6 RPS3A HAUS5 HSPBP1 RPL6 RPL31 PSMD3 DHX57 ACLY DNAAF10 RPS27 ELAVL1 HPRT1 CAMK2G TUBB4B ILF3 PLPBP AURKB LTN1 HSPA4L NAP1L1 KPNB1 U2AF1 STRAP FAU DYNC1H1 CPPED1 RPS7 RPSA TTC4 BAG6 CSK GEMIN4 RECQL RPS8 RPL11 PELO MRTO4 RFC4 RPL7A RAVER1 RPL35 ZNF622 LARP1 DICER1 TSLIG3A BAG3 RPS12 XRN2 NUDC PABPC1 HNRNPL KARS1 PABPC4 FBL EIF4E URI1 PIH1D1 ALYREF ZC3HAV1 C8orf33 DDX20 MLF2 BYSL EEF1E1 EIF3G CCT8 RPL29 AIMP1 FARSB TTI1 TSR1 HSP90AA1 PRDX1 FKBP4 TTC28 DNAJC7 PTGES3 EIF3D ISYNA1 HNRNPD SRP14 RPS3 TTC5 PFDN6 LRRC47 NOB1 CAPRIN1 PPP2R1A PRPSAP2 RPS2 USP24 ILF2 PSMC2 TUBB4A FXR2 RPAP3 DDX5 RPL18A BTF3 RPS17 HSPA2 PYGL HNRNPA2B1 TTI2 PFDN4 USP16 NR2E3 MLLT11 EIF3J SPATS2 ZC3H15 GART RBM42 HSPA14 PSMC4 MAP4 RPL12 PDCD5 PA2G4 TNRC6A CCT2 TUBB3 RPS15 VBP1 TXN RPL10 HSPA4 HNRNPF GTF3C5 DHX29 CCT3 MCM4 TCP1 TIMM8A CNN2 PRRC2C POLR2E FARSA PARK7 SAMD4B SUB1 DNAJA1 NOL11 PLS3 CCT5 FMR1 RARS1 CAD HDLBP PIK3R3 ANAPC7 CDC7 RPL10A PPP5C RACK1 LUC7L2 PYM1 PDCD4 EIF3I SMC3 PEF1 GEMIN5 RPL3 CCT6A SRP9 LRRC41 EIF3K CBR1 EIF4G1 CRKL ATXN2L TIMM13 SKP1 TCOF1 PCBP1 TUBB8 RPL24 ABCF1 IGF2BP3 EIF3E TNPO1 RRP12 RPL19 RPL38 PDCL3 RICTOR NPRL3 RPL18 YBX1 CAMK2B PRMT1 GTPBP4 FUS MARCKS STIP1 SMN1 RPS13 CALM1 YWHAZ SRPK1 TNPO2 MIF RPS11 GRWD1 POLR2L CCT7 NUCLEOLIN STAU1 RPL14 YWHAE EEF2 DDX1 MICU1 USP9X DNAJC2 DHX9 RPLP2 XPO5 RTCB IPO5 MTUS1 PFN2 RPS28 SSB RPL17 RANGAP1 EIF3M TCP11L2 RBBP7 MARK3 EPRS1 BRAT1 ATXN2 UBAP2L CSRP2 RPS14 EIF4B TRMT6 U2AF2 TIMM8B DDX6 ETF1 FKBP5 MAT2A RPS20 IARS1 DHX36 ZCCHC3 NSUN2 DRG1 RPL9 CKAP5 RPL5 AGO2 LARP4 TYSND1 CCDC124 EFTUD2 MAGED1 NME1 NACA SNRPA1
